Paper: PMC8326912
Gene lists read by software from the paper's tables and supplementary files (Rummagene). Names were converted to human gene symbols, whatever the organism studied; row order is not kept.

Column: fgene-12-700398.nxml--Unnamed_4
Caption: all the differentially expressed miRNAs were down-regulated. The differentially expressed RNAs are shown in **Table 1**  Differentially expressed lncRNAs, mi RNA and mRNA in the plasma of REP patientsGene symbolSTK10CLCNKACYP2D8PZNF614LOC100128751LINC02864FAM27BTIGD7ANKRD62KRR1SLC22A18ASB3GNT3ITGA6KDM5CEFCAB11TMEM237H2AFVKRTAP27-1CD86
Genes (14): ANKRD62 B3GNT3 CD86 CLCNKA EFCAB11 H2AZ2 ITGA6 KDM5C KRR1 KRTAP27-1 STK10 TIGD7 TMEM237 ZNF614
